Paper: PMC10087102 (part 5 of 8)
Gene lists read by software from the paper's tables and supplementary files (Rummagene). Names were converted to human gene symbols, whatever the organism studied; row order is not kept.

Column: LSA-2023-02054_TableS3.xlsx-shDicer_DEG_p-adj_0_001-gene_name
Genes (2256): INPP5D, RUNX2, PRKCH, ZNF793, RBM24, TRIM62, TRAPPC2L, NHS, GRAMD2B, SGPP2, SULT1C2, GK, TJP3, NRP2, SPA17, CLEC2L, SCGB2B2, ZNF783, CPNE2, NABP1, MYO5B, RRAGA, IRF2BPL, PAPSS2, HDHD5, SIPA1L2, VIM, NALCN, CA8, GATA3, PLK2, NHLH2, C1QL4, GRHL1, THSD4, NAV1, ITGA6, WASHC2A, TMTC2, FANCF, VAT1L, FOXF1, MANSC1, CALHM2, CDO1, ZNF79, TRPC4, ATG2A, PTOV1, NPPC, MORN4, CADPS, CILP2, CD274, P2RX7, PDLIM4, ASTN1, ICA1, JCAD, FAAH2, PCP4, UTS2R, STARD4, ZNF124, TTC9, LGALS9, BARHL2, SEMA3B, LOC102724159, GPM6A, GRIK5, KEL, PTAFR, NEFM, ZNF573, SP140, PAPPA, CLVS2, BSPRY, WNT8B, ZFP30, EFNA5, OLFML2B, ANKS1B, SLC19A3, DIS3, HVCN1, SNAI1, MUC19, ERBB3, STIP1, FBN3, SNTG2, ANKRD34B, KCNH5, PLB1, KCNJ6, EPS8L1, HACD4, RAPSN, CCDC116, VAMP5, PLEKHA2, PHLDA3, CYP2S1, SPINT2, PAK5, SLC4A9, KCNC3, C6orf132, C14orf39, TICAM1, SH3PXD2A, DHRS3, LSR, CCDC110, ADRB2, SCN2A, ALOX12B, FGFR3, TEDC2, PMEPA1, ZNF91, ESF1, TRNP1, SOWAHC, RDH16, TM2D2, ZNF185, BMPER, ZNF814, MYH7B, NMRAL1, EPCAM, PATJ, MDGA2, KIAA0319, PAM16, HTR1D, RAI2, ZNF221, CD8A, PLP2, ATP6V1H, INA, STXBP6, ICAM5, ADAMTSL3, APBA1, PRLR, HES2, AP5Z1, PGM5, STEAP2, CCT6B, SLC30A10, ZNF567, CLCN7, GPR50, TRMO, PINK1, FIGNL2, MRPL34, KLC3, XRN2, RND1, ELAPOR2, INPP4B, CD24, LMCD1, IL15, TMEM130, UTP23, SIX2, ESS2, COQ4, SS18L1, RASGRP1, PPP1R1A, C16orf96, DUSP9, CACNA1H, MOSPD1, FBXW2, TRIM10, SORCS1, RCBTB1, OPA3, PUF60, F2, GALNTL6, TCF4, FGF5, SDC1, HID1, PBLD, RPL12, TES, RNF144B, IFI6, CCDC9, NFAM1, CITED2, COL4A4, ANKRD31, RAB3B, ACVRL1, ZNF45, MLXIPL, CKMT2, CDK20, UPP2, CHST9, ARSJ, ARHGEF37, FBXO2, SNX22, MAGEL2, ZMAT4, SH3BP5L, NREP, ZAR1, FANK1, JPH1, MFAP2, CELF2, ZNF565, SCUBE1, CACNA1G, XKRX, ZNF583, BAALC, MEGF11, SLC16A14, NRCAM, LHFPL4, CCDC117, ACE, SLC4A10, SEMA5B, CSTF2, TCEAL9, TPH1, ZBTB6, STRC, FSTL4, STEEP1, FCGBP, ZNF880, TBC1D32, MICOS10, C3orf80, HLA-DQB1, SNN, CDCP1, EGF, ARFGEF3, ANKRD18A, GIPC3, E2F8, C1QTNF2, PPP1R12C, ABCA8, ANXA9, PIWIL4, BORCS5, TSPYL2, GPR180, GAS2, ADGRD2, COL21A1, LOXHD1, SORBS2, HSPA2, TTC6, SLC28A3, ZNF19, RBMS3, PGCKA1, TMPRSS2, WNT6, ZNF382, TMEM250, CDH1, TLE6, CAV3, GPR143, TMEM200C, PGF, C1orf185, BEX1, NEK10, SLC52A2, TSPAN4, CPNE7, DNAJC5, NCKAP1L, INHA, SOD2, FLNC, GSTM2, RFPL2, MCC, CAPN14, GSG1L, ZSCAN22, COL12A1, SPTLC3, TRIM71, SRSF4, OR13A1, LRP10, CCDC170, DRAXIN, RNF122, CYP2E1, DNAH8, RIC3, CCDC33, MARK2, B9D2, IL12A, MTCL3, CACNA2D3, SH3GL2, PPP1R9A, ANXA3, FST, SOWAHB, RETREG1, ZNF83, P4HTM, PPL, OSMR, SLC26A4, NPR2, PPARGC1A, ETS1, BHLHA15, CTNNBIP1, MAPK15, BAIAP3, BTBD16, ZNF540, NINJ2, ZNF85, FNDC1, CPNE4, MAGEE1, PLEKHA7, CLSTN2, FRMPD2, EIF3I, AGBL1, SLC2A10, CLIC5, CMKLR2, ZNF28, IGSF10, BLNK, CXCL12, MECR, CAV2, APH1B, BCL2L12, GRAMD2A, TNFRSF11A, PIGV, ARHGEF16, CNTN3, GSTT2B, SELENON, WNT4, GSDMB, CFAP300, CARF, FAM20A, TLE4, SMIM3, CSKMT, KLHL15, NEFL, GJB2, RYR2, GALNT10, C1R, ACAA2, NWD2, DNAI3, SLC12A8, AP2A1, BASP1, MLKL, FBXO44, SLC1A1, FAM131C, RERE, DOK6, THSD7A, CNIH3, ABCA9, H3C7, PUS3, HSPH1, PLD5, ZFP28, CR1L, RUNX1T1, ENPP3, CRIP3, TBC1D13, CCDC149, LTBP2, HAND2, TXK, RASIP1, GEM, WASHC2C, CELF4, CA2, FBXO6, SLC8A1, ZMAT3, LIFR, STC1, INSC, ELAVL4, FGD5, SLC25A53, TRERF1, DLK2, MRPL50, COMMD6, C2CD4A, COL25A1, DMRT1, FRMD5, HNF4G, URM1, ASXL3, TPD52L2, MAST4, GRM4, RPGRIP1, ZNF469, NT5M, SLC6A1, SAT1, CDA, RAD21L1, PUDP, TOMM40, COL2A1, TMEM154, GNPTG, KCNJ2, RPS27L, SBSN, ZBTB16, PPP1R14C, TST, DNAJC22, GINS4, MARCHF10, ZNF442, HCFC1, NR1H3, CPED1, ABCA4, NAALAD2, RAB27B, RBM26, DRAM1, FAM13C, PHACTR1, ZNF813, RASAL1, SIL1, KCNH1, CHRDL1, PJVK, RBM4B, PI15, CATSPERG, PPP1R36, EPHA2, ANO4, NAP1L2, ENO3, MIGA2, FGF12, MELTF, B3GALT1, ERAP2, ZNF829, LRP1B, GARRE1, GABRB3, CGA, NFIB, PRELID2, GIPR, LRRC39, GRIN2D, PLEKHG4B, CRYL1, AHNAK2, SRGAP3, GCNT2, SNX5, SLC25A48, SLC9C2, ANGPT1, GLYAT, DGKB, TBXT, FBLN2, BRINP2, DLGAP2, ZNF181, PTPN20, PDZRN4, GPR37, WIPF3, DPY19L2, PGBD2, DRC5, PHACTR3, ABCD2, RPP25, DECR1, ZNF22, SMPD3, AKAP19, EPHA7, RCBTB2, PDGFRL, KLLN, FMN1, PAMR1, MOXD1, TSPAN8, ZFP14, PACRG, SCARA3, ADAM21, TRADD, MEIOC, APCDD1, ZBTB3, ST6GALNAC2, DKK2, DNAH5, AOAH, P3H2, PTCHD4, APLN, CAMK1G, SCN4A, DUSP5, TAF1C, PLEKHD1, CPS1, ZNF345, PTPRK, SYT1, MAOA, DMC1, MPZL2, TRPV5, TACR1, VDR, SPINK5, MXD3, SLC6A13, GHRHR, APEX2, PM20D1, SLC14A2, NCAM2, FRMPD4, ST6GAL2, FOSL1, BDH1, TRANK1, NKX2-8, CYRIA, SLFN13, GUCY1A2, ADAM32, SMARCB1, KRT8, TBL3, PKP2, NELL2, CATSPERB, IQCC, ZNF570, SP110, PRSS12, RARG, ENPP1, ELFN1, TP53TG5, H2BC17, NMNAT3, CNTN1, ANP32B, DUSP2, AARD, SYNPO2, MEGF6, SUMO3, VWA5B1, AQP4, STAT6, EHHADH, RBIS, WNT16, CTTNBP2, GREM2, TMEM178A, MYRIP, JAG1, COL19A1, TMEM179, NPC1L1, CDH4, CNN2, AOC3, ZNF283, TBX4, GMPPB, SEMA3E, ZNF70, RIMBP2, VAMP8, SLC18A2, ACSBG1, ZNF780B, LRRIQ3, PDE4B, CTXND1, DTNA, C6orf118, NTF3, DDX60, MARVELD3, RCN3, MFSD1, TTLL6, RNF152, MRO, COL8A1, THOC3, TXLNA, NEDD4L, KCNQ3, DOK5, GALNS, PLPP2, STAT5A, KCNK2, SP140L, REELD1, CXCL16, ZFP82, B3GAT1, NDUFC2-KCTD14, BCOR, PROM2, ABCB1, ZNF586, PRICKLE2, UCHL3, IFIH1, CTNNA3, NAPA, CACNG8, POLR1G, MDFIC, CYP7B1, H3C12, GHR, LGALS8, PTPN5, RAPGEF3, C1orf87, TMEM220, ADAMTS19, CAPN13, E2F5, SLC27A6, NPIPB6, MLH1, OTOF, ELMO1, DLX4, SLC44A5, BCL11B, TFAP2E, ALKAL1, CALCR, PAQR5, TONSL, ITGA4, PEG10, PTPRM, CCDC192, DMRT3, ODAD3, FAXDC2, PCED1B, PDE1B, RIPK1, GRID2, SCARF2, ARL17B, ZBTB7C, CTU2, RAX, LRRC32, THNSL2, B4GALNT1, PIK3R5, PTGIS, SLC30A3, H3C1, CCDC88C, SYT9, PTP4A2, NEDD9, THPO, ABCG8, TNFRSF10D, CTNND2, TRABD2B, VAX1, TSLP, DNAH17, DMRTA2, ZNF549, LRRC75A, TFPI, ME3, OTOGL, DPYD, LGR6, FAM221A, NAPSA, SLC7A3, RFFL, KCTD5, HTR6, MMP15, LMNTD1, ZNF850, B3GALT5, SRCIN1, TNFAIP8, VWF, DNAH2, ENTREP2, HAND1, ELL2, KY, SAMD4A, LYG1, SORCS2, RFX6, DNAJB13, TSC22D3, PRRT3, BNC1, MEX3C, AKAP6, GRIN2B, KAZALD1, KCNK15, AKR7A3, SV2C, HTR2C, PRIMPOL, XCL1, ZFTA, HPSE2, NR5A2, ZNF892, PARVB, ZIK1, PACSIN1, LGALS3BP, RGS7BP, HSPG2, SLC35F4, RBP7, REC8, UNC5C, CYP4V2, EFEMP1, SVOPL, SHROOM4, SCD5, ISOC2, SP9, FBXL6, CDC14B, PPFIA3, EFCAB13, COL4A5, EXD1, VSNL1, LIF, PRUNE2, NPR1, PCDH17, ATP2B3, ABCG5, MGAT3, ZNF671, SLC16A6, INSYN2B, CACNB1, NIPAL4, ALPP, DBP, GRM3, TRIB1, MYO6, CCM2L, DLX6, VILL, DUSP6, GABBR1, TTC39A, DEGS2, ZNF235, GALNT14, TESMIN, ZNF503, NFATC2, ZNF155, TRPV4, GAREM2, CHRNB4, BEX2, RNLS, MRPL48, MB21D2, JAKMIP2, SNX19, SPATA20, NTN4, RGS3, FLRT1, FGD4, SUSD3, COL27A1, IFI44L, SHC4, CHTF18, PARP12, GMPR, ZNF667, PROX1, WDR90, EDIL3, NXPH1, HSCB, NLRC5, ZNF404, ACSM3, DNASE1L2, COL14A1, PTPRD, WNT7A, CORO2B, ESYT3, PDPN, GRM5, NR2E3, C3orf18, PAPPA2, RSPH4A, U2AF1, TEC, HMGCS1, CNGA1, ALOXE3, ANOS1, NTNG1, PLTP, RRP9, ZNF233, STRA6, TINCR, RUFY4, CCDC68, H2AC8, ZNF302, MPPED1, EPHA8, FGFBP1, SETBP1, SLCO6A1, SAMD3, DOLPP1, TMEM63C, ZC2HC1C, TMEM100, PCBP3, TRPM3, LURAP1L, PLEK2, ADGRE5, SLC5A12, NDUFA10, FMN2, SLC27A4, PRRX2, MALT1, COMMD9, ZNF253, KRT18, ZNF93, ZNF595, KCNQ2, SYBU, AKR7L, SLC60A1, PRKG1, HTR7, GPR39, LBH, OLFM2, ARHGAP23, ADAMTS1, ABLIM3, AVIL, SLC22A3, ZNF260, EN2, ELOVL7, RSPO2, CCN2, EDARADD, PAX7, PCDH19, LYPD5, PLIN2, PRR16, NCBP1, GRIP1, HDX, PDE1A, SLC40A1, ZNF461, VGLL3, LAMA2, ACAN, CALCRL, EPM2AIP1, ARMCX6, TGDS, GDAP1, ZNF582, KCNT2, PDE2A, L3MBTL4, H6PD, TGFB3, ZP3, EDAR, MYO1H, WIF1, DCDC1, LOC400499, STK31, BIRC3, PADI2, ARAP2, TRIB2, SCARA5, PCDH15, CCDC88B, RET, KLHL14, SGCE, CFAP53, AGMAT, MFSD12, TRIM15, DDR1, ATXN1L, PLAGL1, ENTPD1, HSBP1L1, ZNF875, ABCA6, GPC3, SEZ6L, BRMS1, GPR101, ZNF790, IMMP2L, FBXL7, NRG2, CD40, PROCR, ABCA10, CYP4Z1, ST14, LCN12, PIBF1, GINS2, MAP2, CLU, ALKAL2, CABP1, CERS3, SEMA6B, ZNF141, DTX4, BCO1, MTCL1, ANTXR2, CBR3, VWA2, EPHA6, ENPP2, NOS1, ZNF234, TSLIG1, CDH3, PAPLN, C22orf23, MVP, BTN3A3, ADGRL3, PCK1, LDB2, KRT19, GNAL, KCNC1, OTOG, ERBB4, MYO10, DNM1, FZD10, SLFN12, RGS9, SLC16A5, LRFN2, ADAMTS16, GFRA2, FTL, FGF9, ULBP2, CD163L1, CCDC157, PLXNC1, GREM1, WASHC5, CGNL1, PRTFDC1, TGM2, IL1RAPL2, ARMC3, NUDT11, CCDC169-SOHLH2, ADCY7, KLHL32, RASSF9, SLC25A43, DNAH10, GALC, AQP7B, TUBB8, RYR1, SLC24A2, ATP8B1, TWIST1, LHX8, TRUB2, MLPH, KLKB1, KCNIP4, ZNF559-ZNF177, CXXC4, SFXN3, PDE6G, COLEC10, SEMA3D, TRPA1, LRP2, CDKN1A, UACA, HOXC10, RCOR2, INSYN2A, MANSC4, RAB38, MAP2K5, GFRA1, SLCO2A1, CLCN5, POU2AF3, VSTM2L, ZFX, PPP6C, FAAH, NOL3, RBP5, DEPP1, IL20RA, ACSS3, IL18RAP, GPR85, COL20A1, CDCA5, GABBR2, ZNF20, SERTAD1, TPD52L1, NPM2, TRIM17, PIK3AP1, TMEM132B, UBE2L6, LSAMP, GLYATL2, CABCOCO1, MAPK4, IRF4, SLC2A3, ZCCHC2, H2AJ, RECQL4, GRIN2C, GSTM4, SMIM36, PLAAT3, DMD, CALHM5, MAP4K1, CCZ1B, BTG4, CRACR2A, RCC1, NFATC4, WDR86, THBS1, ACP3, TRIM7, NT5E, TMEM200A, MAN1C1, ALG1, FAS, ANKRD24, ZNF226, GOLT1A, PLAAT1, SLFN5, STAC, MAL2, FAM110C, GALNT3, TRO, SOX30, SEL1L3, AP2S1, SNCAIP, CAMK4, FAXC, NIPSNAP3A, METTL24, POU6F2, ZNF157, SLC38A11, ST8SIA1, CSMD2, SLC6A12, TUBG2, TC2N, BMP3, UNC80, NCMAP, ARAP3, ADRA1B, POLI, MCTP2, KATNAL2, NECAB1, EGFLAM, CBS, AGBL2, ARHGAP33, LIPG, CCDC9B, STING1, MYCBP2, SORBS1, ZNF768, EGR1, GDF10, HOXA2, NXPH2, IRF3, NUP188, TMEM229B, ZNF510, TRIM28, CAV1, DHRS2, LRP3, SEMA6D, OVCH1, BORA, EPHA10, GPX3, FKRP, AMPD3, RRAGB, DSCAML1, ZNF571, ODF2, ACTA2, ZNF331, LONRF3, CARD6, FBXO27, ARHGAP28, AMOT, PTPRZ1, ESRRG, NAGPA, ADGRA1, NKAIN1, KCNK6, IGFBPL1, SLC48A1, MAPK13, SOX5, ATP6V1G1, FAM167A, CHRNA3, BTG2, PLXDC1, RPH3AL, H4C12, TMCO4, ZNF383, RINL, DPYSL4, ZNF471, MET, RHOBTB1, BMP2, GRIK3, QPCT, PLEKHG1, ESRP2, CCDC86, FOXB1, IP6K3, FOXA1, CEBPA, BBLN, COL5A1, FUOM, TMEM132E, RBBP4, KIF9, GRB7, ZNF300, VLDLR, ZNF438, CHRD, ENTREP1, PPP1R14A, ADAMTS12, NDST4, GUCY2D, C8orf82, CERKL, GATA6, SLFN12L, CAPN8, LOC102724560, GJB7, TP53INP2, C1GALT1C1L, CHRNA4, PCDH10, IRF5, H1-0, SLC24A3, MYB, TGFA, SLC16A7, RHOBTB3, ACTL8, PARP8, CFAP74, BTBD19, CREG2, HOXD1, DMKN, NAV2, DACT1, RARB, DCDC2, AHR, KDELR3, LRRC7, LRFN3, KLHL4, IFNLR1, HHAT, CDH20, ZNF860, TMEM163, CHSY3, ZIC2, NLRP1, GPR173, ABI3BP, ZNF550, FSIP2, DCLK3, INAVA, KHDRBS1, FOXN4, LOC102724023, ZNF66, SNTB1, GSTP1, AQP6, ZNF25, MN1, TTN, CSNK1E, GOLGA8N, SFRP4, MASP2, KCTD8, STEAP1B, PTPRR, KRT15, ZNF528, UQCC5, C12orf57, PLCL1, PANX2, LIMCH1, EPSTI1, ATP6V1C2, PTCHD1, SEC61B, WNK2, IL12RB2, NTMT2, CLDN1, KLRD1, POU2F3, FAT4, CYGB, KCNK10, CRYBG1, SIM1, SLC22A31, ZNF501, DDX17, NRG4, FGL1, SPIN3, MYH14, ADGRG2, GNG11, FOXL2NB, SKAP1, BEX4, RERG, WNT7B, CYP3A5, COL4A3, SLC25A21, NLGN1, CCDC102A, EPB41L3, SSRP1, BEST1, SPARC, CCDC175, TBC1D1, IFI44, AMDHD2, NLRP14, ZNF347, ATP2C2, MYOM2, ETV7, MAML2, ECEL1, TMEM72, NPAS3, SPTB, F13B, KIAA2012, PIEZO2, GDNF, WDR24, FAM149A, EFHB, C1orf115, EPHA4, MTERF4, ARHGEF10L, IGFBP7, FHAD1, DPYSL3, PCYT1B, FBXL16, SLC38A3, MAP1LC3B2, TPRG1, SYNDIG1, YARS1, FTCDNL1, RIMS1, PTPRB, DNAH11, DSTN, CASQ2, SAMD9, RGS6, CTF1, EPB41L4A, ZNF114, NTM, SV2B, SH3RF2, SYT11, HAMP, PER1, SLC5A11, ABITRAM, RGS2, OSTN, RNF175, SYNE1, FAM163A, CCBE1, DDX60L, KIAA0040, CDK6, HLA-DRB1, PARP14, ZNF610, NKAIN2, ZBTB43, ACOXL, MCF2L2, ATF5, H1-3, ZNF529, CFAP77, ZNF160, SLC7A8, MAPK8IP1, COL28A1, MPP7, ANXA4, RASSF6, DRICH1, SPMIP2, IFT172, CTSF, CPAMD8, ACADL, MAP7, TMCC3, ERVMER34-1, ULK2, DERA, FMNL1, VPS11, PDE3A, C1QTNF1, DRC8, SVIL, PGR, DNAJC5G, CA12, ALOX5, FREM1, ITPR1, SERPINF1, LOC105379199, PPP2R2B, CD70, ESPNL, ITGA8, ST8SIA4, SCNN1A, PASK, PEF1, AVPR1B, SLC4A4, ANKK1, SLC44A3, SLC68A1, CLMP, PDE4D, ADGRG6, RASSF5, TMEM74, POU2AF1, STK32A, DENND1C, EHD2, FGF1, KITLG, RNF185, TNXB, ZNF418, SPRY3, IKZF3, DTYMK, CRMP1, ADAM12, POLD1, PPFIA2, PODXL, ZNF883, NR3C2, RAB3C, MMP16, LGALS3, ATP8A2, PLD1, PDE11A, ZNF585B, ZNF792, PTPN6, PRSS16, CD207, MLH3, EFCAB12, SCN9A, GSAP, LHX9, SNAI2, STAC3, BARX1, KLHDC9, PDGFD, KPNA7, DOC2B, SCN4B, VCAN, C1QL3, ADARB2, TOM1, MAGI2, U2SURP, RGS16, THOC6, ULBP1, ZNF701, NICOL1, CLEC4F, DGLUCY, PRR36, NTRK3, ETV1, ITGA11, AP1S2, TFB2M, RNF128, PDE7B, BCHE, DMRTA1, SP5, HDAC9, SIRAL1, GALNT8, ANKRD29, RPUSD4, GADL1, ENC1, UQCRFS1, SFRP1, SLCO3A1, LNX1, RASGRP3, C6orf141, SLC39A4, KCNJ5, FAT3, ETV5, ARMCX5-GPRASP2, PAQR4, SPMIP8, PATL2, PSMD5, OPCML, GRHL3, SSPN, UNCX, C5, ADAMTS18, GRIA3, ZNF804A, STUM, DOCK10, KCNMB3, WNT5B, FA2H, MYL3, OR2J3, ADM, ZNF717, SLC45A1, TLR5, TRABD2A, ATP6V0D1, PPP1R1C, PARM1, CTSH, FEZF2, MAOB, SLC35B2, PLEKHA6, FES, HS3ST1, HEATR4, SLC9A7, KCNJ8, NDFIP2, KCNMA1, PMAIP1, ARL4C, BCL6B, ACBD4, PHLPP1, NAV3, TMEM64, DUSP4, ATP6V1C1, SOX8, HRH1, SYNPO, PLEKHF1, TMEM114, CD36, S1PR3, TRPV6, GLDN, CR2, FTCD, DNAJC8, AGRN, FBXL3, COL4A6, KIAA1217, NOX5, HCCS, VSTM2B, BIN1, RASGRF1, SRRM5, CCND1, PPM1H, ZNF256, NUDT19, OSBPL10, ZNF608, SPINT1, NANOS3, CIZ1, VWA5B2, GATA5, NIBAN1, ATOH8, HS3ST5, CYS1, ITPRIPL1, ENPEP, ZNF527, GLIS1, ZNF24, RGS7, NYNRIN, ZNF808, OVOL2, GPC5, C2CD2, RPSA2, ZFP36, RASL10B, TNS2, TDRP, TMEM47, SELENBP1, MYOM1, TNC, RIOX1, PC, SHROOM2, MAP7D2, CYP46A1, EGLN3, TXLNB, LAMP3, MAP6, ARL10, OLFM1, ATG4B, LOC102724652, LPP, KLF5, ABHD3, CCN5, DNAJC15, JADE2, EPHA3, MZT1, PLK3, CREB3L1, ZNF726, HYDIN, CT55, CRISPLD1, PDK4, TRIM46, CLCNKB, MEI4, BMF, CD44, LYSMD2, TULP2, CPA6, HK3, S1PR1, CSTL1, NLRP11, SACK1B, LMOD1, GAS1, OCIAD2, NKAIN3, LAMA4, SMOC2, CCER2, PCDH9, PAX9, ZNF569, REEP2, TTC34, GLRX, ZNF525, ABLIM1, ECHDC2, C9orf153, SLC15A1, GRB14, HAAO, HOXC11, SPAG6, ITGB8, LHX4, TP53INP1, SSUH2, ZNF230, MRPL14, GSTO2, SYNM, CNTN4, ST8SIA2, OSR1, SLC13A3, AANAT, KCNS3, GNA14, SUSD4, PLXNA2, CSRNP3, SWI5, NKAIN4, IGFBP4, FGF17, KAZN, C1orf226, PDCL, IGDCC4, KCNB2, WWC3, NUDT10, FOLH1, RNF26, WNT3, HMCN1, SPOCK1, CYFIP2, HMGCLL1, LAMB1, KLHL3, RGS17, PHYHD1, GPRC5A, POMK, IQSEC3, MSH4, ZNF778, SNAP25, FILIP1, TNFRSF10B, ONECUT1, NXNL2, NCOA7, ISM2, PSG4, SLFN11, GNG2, CDK15, SLC27A2, TMEM39B, PCSK2, HDAC1, ZC3HAV1L, SET, MSC, SYTL1, ZNF224, PRDM8, SLITRK5, TMEM200B, CA4, CCN3, OXTR, ZNF718, GARIN1B, SCN1A, ZNF420, HNRNPH2, ZNF467, CPQ, ACOT1, KCNH3, BRINP3, SLC38A7, PWWP3B, KCNK1, ZNF566, UQCR10, ITGA2, LRRK1, SH2D3A, CRY2, ARMCX2, ADCYAP1R1, MLLT11, ABCB4, COL26A1, PNMA8A, COCH, USP51, ZKSCAN7, MAJIN, KHDC1, BRF2, LRFN1, PRPF4, TCIRG1, PRSS23, CCNI2, MAGED2, ZNF579, DCLK1, GYPC, MAFG, ARMC12, HLA-DPB1, ARHGAP25, CCDC177, MTMR7, HLA-DPA1, ZBTB20, SCN3A, QRFPR, GALNT5, RUBCNL, GPM6B, ATG10, WNT3A, TMEM184B, EPPK1, DYNC2I2, STARD6, RAMP1, FEZF1, CASP8, KLRG2, RABEP2, HOPX, TRIM58, LHFPL3, C19orf18, HS6ST3, SLC5A8, DAPK2, ABCA1, LRFN5, MYBPHL, PLEKHA4, TLX1, KLHDC8A, LDB3, C1RL, RUNX3, POLR3F, NOX4, CHMP4C, HPGD, CHD9NB, SLC7A5, LYPD1, CAST, SERPINB9, RPS6, ALDH1A2, CCDC80, NAP1L3, GABRE, TAF6L, CASP10, RFTN1, ATP12A, CNNM1, ZNF329, FAIM2, PLXNA4, LBX2, VEPH1, ARHGAP40, LOX, CTSZ, GOLGA2, EDA2R, PCDH7, TNFRSF12A, PYCR1, ZNF572, GALNT6, ECHDC3, COPS9, STYK1, IKZF2, ANPEP, HMCN2, PTGR1, BCAR3, KCNH2, CAMK2B, SLC6A17, CYP2C18, NQO1, ADAMTS8, RIMS2, STK32B, RIPK2, PAQR9, MAP1A, RIN2, CDC42BPG, ZNF354C, S100Z, CIMIP5, GPR19, GNG4, C2orf72, PAX2, MFSD6, RNF213, PRTG, ZDHHC19, GRM7, INTS5, IGFBP5, MTUS1, SPATC1L, USH1G, HHIP, PARD3B, ZNF558, LDLRAD4, OBI1, RBFOX1, PNMA2, RPUSD1, CROCC, STAT4, AFF2, MBLAC1, CYP4X1, PER2, ROR2, NXT1, MORN2, DRC3, PPP1CA, SPMAP2L, RASGRF2, TLR3, TTC23L, CDK18, ANKRD6, DTX1, ARHGEF5, CD247, ST6GALNAC5, CCDC141, ZNF607, LOC124903233, ARMCX3, SLC1A6, PTGER2, RAB40AL, LHX6, DCHS2, FLT3, TMBIM1, CRABP1, NOL4, PRKX, MX1, PPEF1, CLUL1, GYG2, MAP3K10, TAC3, FUT1, SQOR, H2BC8, FBXL14, LRRCC1, OTX2, ZC3H12D, ERG, PLEKHN1, STK25, SLIT3, OTULINL, PRDM13, EMILIN2, ZNF30, TUBA8, FRRS1L, ZIC5, CRY1, ECH1, CDH12, DLC1, SELENOP, ABHD8, MSMP, KCNJ15, PHKG2, ZNF254, SHROOM3, LGI2, CCDC3, KCNJ3, TSHR, LHFPL1, SP7, SNX32, LINGO1, ABCC11, PKIB, FKBP9, SPDYC, ISG20, RNF180, ZNF324, PDE8B, SEMA3A, CCDC178, STS, SLC10A4, PUM1, FRMPD1, PDE10A, B3GNT5, DNER, ARHGEF28, GPA33, UNC5D, SGF29, CLDN3, NME5, ZNF578, SPOCK3, ADGRE2, SYCE2, ZNF711, TFCP2L1, ATP8B4, FAM131B, ZNF225, ZSCAN18, MCF2, ZNF426, KCNQ4, PPP1R7, MEN1, IL4I1, DPP4, CRYBG2, RCAN2, CDH23, SPTLC1, CADPS2, INAFM1, CGREF1, ZNF284, LYPD6B, FAM111A, SYT14, CHST2, TBC1D5, TRIM54, KLF12, SYT16, SH2D4B, BMPR1B, IQCN, TM6SF1, GPC1, EPHA5, PSMB9, PALMD, NPNT, GPRIN3, ZIC3, FXYD5, FAM111B, BIK, NRG3, CASS4, VAV1, EBF2, CFAP299, SPTSSB, ZNF385B, CARMIL3, NOVA1, RORB, GDF6, LCP1, DGKG, GAS2L2, SNCA, GLYATL1, SCART1, KIRREL3, NCKAP5, SIDT1, RPS2, PLAC1, MYH15, WNK3, JAM2, MEF2C, EPDR1, PLBD1, COBL, PLEKHG2, GLIS3, PKIA, MMP28, LIPH, JUP, EVX2, ZNF367, SCIN, PSMB7, DYNC1I1, HMG20B, ZNF43, TSC2, IGSF5, SMTNL2, DNAAF11, ESRP1, ACVR1C, DNAAF3, FBXO17, MKRN3, PAX1, ZBTB46, ZNF227, IGF2BP2, MAML3, BATF3, TFIP11, CSRP1, ADORA1, NEURL1, MBP, TPP1, IBA57, CADM2, SHISA2, SACK1H, ZNF730, PCP4L1, NR3C1, MAT1A, SALL4, MARVELD2, LRRK2, ARTN, ZNF532, AZIN2, PXDN, ZNF568, PSME1, MCTP1, LGR5, ABHD1, MGMT, FLRT2, FGF13, TOX3, ARHGEF33, CCNF, MGST1, TAF12, ZNF385A, KIF19, KCND1, MYD88, EIF5A2, VWDE, STMND1, DACH2, ZNF682, LAMP1, ENPP6, SLCO4C1, LRRC8D, KLF11, KBTBD11

Column: LSA-2023-02054_TableS3.xlsx-shDicer_p-adj_0_001_Up-gene_id
Genes (1557): PIWIL4, NPNT, MAP1LC3B2, PDE7B, COL4A4, INAVA, PAX2, CELF2, ARHGEF10L, GPC3, WNT7A, SCARA3, ABCA10, PGM5, SHISA2, CCDC88C, LHX9, KLLN, RCAN2, PTPRM, RIMS1, IGFBP5, EDAR, CCBE1, LHX4, TMTC2, TBXT, TRIM46, MYOM1, CSRNP3, ZC2HC1C, OLFML2B, OVCH1, LRRK2, ANKRD6, ATP8A2, AVPR1B, GPR85, SCN9A, RGS7, BCO1, DUSP4, RGS2, GRM5, ZNF808, LGALS9, IGFBP7, NRCAM, TMCO4, LOC124906010, CTNNA3, STXBP6, ARHGAP23, ZNF234, RNF213, EGFLAM, SELENOP, ENO3, TJP3, NAV1, TNFRSF10D, ANO4, APLN, ULK2, SLC10A4, AKR7L, SLC7A8, CMKLR2, LIFR, NRG4, TTC23L, ARHGEF16, MRO, ZNF467, RAB3B, ACVR1C, ABHD8, IMMP2L, GARIN1B, ERBB4, CKMT2, B3GALT1, ZFP36, AVIL, P3H2, LAMP3, GNG2, ZNF525, ZNF283, CNIH3, ECH1, ENPEP, CLEC2L, SPTSSB, MYO1H, BEX1, SLC38A11, JAKMIP2, ZNF141, FBXO2, ZNF253, GFRA2, MYOM2, NME5, TMEM229B, WNT7B, MLXIPL, LYSMD2, QPCT, FAM131C, OCIAD2, MSC, PCSK2, FKBP9, VSNL1, GRAMD2A, TLR5, ADAMTS8, SHROOM3, PARP14, NANOS3, SERTAD1, GREM1, DEPP1, WNT16, TGM2, SULT1C2, FMNL1, CYFIP2, NELL2, ZNF418, SLC18A2, SYTL1, EPPK1, PPM1H, NT5E, LIF, CCDC33, ZBTB7C, PLP2, B3GAT1, SLC6A12, ZNF501, KRT19, CAV1, CDCP1, SMIM36, TRPV6, CHRDL1, DERA, LRRC7, OTOG, C1RL, ACOXL, AKAP19, ITGB8, WNT3A, SYT14, RAX, VSTM2L, CABCOCO1, NOL4, SLC45A1, ZSCAN18, ZNF385A, TUBG2, FAM221A, SPINT2, C14orf39, ZNF510, ADAMTSL3, C1QL3, ZNF157, SLC1A1, SDC1, PAX7, PRTG, MAL2, MYRIP, PPP1R1C, KCNJ3, KCNMA1, ZNF582, MTMR7, SPATA20, ZNF221, CALCR, SIPA1L2, ERG, MPZL2, GREM2, KLHL32, CAMK1G, OTULINL, MAGI2, FMN1, DGKG, SLC16A7, COL28A1, SSUH2, PDE1B, CPNE4, GALNT10, SP7, KIAA0040, PTPN20, CDK18, RFX6, CCDC175, SEZ6L, TEC, REEP2, UQCRFS1, NKX2-8, PJVK, COL14A1, JADE2, ABCA8, RUNX3, RNF144B, ZNF345, PLPP2, ELAPOR2, DMRTA1, FGF1, CACNA2D3, ZNF91, NPR2, WNT5B, EPB41L4A, DNAJC5G, GUCY2D, FGF12, PLEK2, ELOVL7, BMPR1B, GPR37, SLC4A10, SETBP1, SCN2A, PPFIA2, CYP4X1, C6orf132, ABHD1, SH2D4B, LMCD1, PTPN6, FHAD1, SPMIP2, ITPR1, PRDM8, TRIB2, LCN12, HAND2, TRIM15, HLA-DRB1, OXTR, EPB41L3, PSMB9, KAZALD1, RASGRP3, UBE2L6, KCNJ8, TESMIN, EFCAB13, RYR2, CYRIA, DHRS3, ESRP1, PTCHD1, CORO2B, ADGRE5, SLFN13, IGDCC4, GAS2, SFXN3, LYPD5, RCN3, C1orf115, MCTP2, BORCS5, PLEKHA2, DNAJC22, RHOBTB1, CNGA1, EGR1, PIK3AP1, CHMP4C, CYP4Z1, DYNC1I1, CCER2, TMEM72, PROCR, PDE4B, MLKL, EPHA6, VAX1, RPSA2, C2CD2, PCDH7, PMAIP1, PTGIS, MYB, PNMA2, PGR, APH1B, KCNS3, SORBS2, NDST4, HSBP1L1, MARVELD2, ANKRD18A, B3GNT5, SNCAIP, KCNJ5, PRR16, LIPG, ACTL8, FBXO6, SOWAHC, DCDC2, C1QTNF2, TMEM130, COCH, TXK, SLIT3, NEFL, COL12A1, NMNAT3, ETV5, DMD, ABCD2, NOX4, KLRD1, KLHL14, TTN, ZNF610, ST8SIA4, ANTXR2, DLX6, PLXNA4, COL26A1, SLC15A1, ZNF426, CCDC110, PKIA, ZNF571, GAS2L2, HOPX, MAP7, LAMB1, VAMP5, ZNF227, NT5M, TRERF1, CR1L, GLYAT, ABI3BP, SLFN12L, IFI44, STRA6, FANCF, DCLK1, RIC3, PPARGC1A, FAM167A, PINK1, ZNF438, RFFL, CCDC178, LRP10, MAP2K5, RBFOX1, SGPP2, STAT4, SLC4A9, COBL, DACT1, STARD6, IFIH1, SPOCK1, ZNF813, MEGF6, ADRB2, EVX2, PPP1R14C, ASTN1, EPHA2, ZNF155, GRHL3, H3C7, NALCN, NWD2, CPED1, SLC6A13, MAP4K1, CCDC141, ANKRD29, REELD1, PLAAT1, S100Z, INPP5D, DRAXIN, MYO5B, CCDC149, ETV7, EPHA3, SH3RF2, NYNRIN, FAM20A, DGKB, HTR6, SEMA3B, MYBPHL, LOX, AOAH, SACK1H, ATP12A, JAM2, MAP2, RCOR2, TRIM7, AOC3, ZNF559-ZNF177, ALPP, MLLT11, COL20A1, RARG, CA12, CLDN1, MYO6, ZNF568, ZNF471, GPRC5A, GDNF, LMOD1, RBP7, MAP3K10, TAC3, FRMPD4, PTGER2, GOLGA8N, PGCKA1, SLC5A8, ZNF585B, PARP8, CADPS2, TCF4, PTCHD4, PRLR, DLC1, EDIL3, AKR7A3, ZNF331, ATP2B3, FAM149A, CD247, NPR1, ZNF30, SLC28A3, ZNF780B, ZNF85, PLXNA2, LGALS8, ATP8B1, CLUL1, ABCA9, ZP3, RAB27B, SLC9C2, DAPK2, FST, PDE6G, PLK3, CCDC177, KLHDC8A, CYP3A5, CDH3, STC1, CYP46A1, ANKRD34B, H2BC8, C6orf141, ZNF224, ITGA11, TMBIM1, ENPP6, GAREM2, ZNF382, CYP4V2, RBMS3, ENPP3, MLH3, SEMA6D, POLI, RGS16, NHS, IKZF3, ITGA4, FLT3, BAALC, MICOS10, EPHA4, SCIN, TRPV5, GLIS3, PRRX2, TGFA, ENC1, GFRA1, CCND1, ZNF185, THSD7A, ZNF586, MVP, ANXA4, ENTREP1, VWA5B1, MSMP, SQOR, PLEKHF1, C1GALT1C1L, ZNF793, ZBTB16, PRIMPOL, CROCC, CSRP1, PDE11A, ZNF284, ST6GALNAC2, SYCE2, AMPD3, CITED2, CHD9NB, INHA, ZNF892, ABCA6, HS3ST1, ZNF814, ADAMTS16, KCNK2, SLC27A2, WNT8B, ZNF550, LIPH, PEG10, CLVS2, GRIN2B, LYPD6B, HMGCLL1, GRIN2C, NXPH2, VWDE, ZNF804A, EGLN3, HES2, SNX19, CERKL, TNXB, GPM6B, NLGN1, MAPK4, SIM1, NLRP11, CCDC80, IL12A, ARFGEF3, ALOX12B, SGCE, CFAP74, PRSS12, PAPSS2, DLX4, PLEKHA7, MTUS1, OSR1, COLEC10, CALHM5, GALNT3, SEL1L3, LSR, ARMC12, MMP15, TMEM154, PODXL, MX1, SAMD9, SLCO2A1, ARAP3, TC2N, KRT8, GNG11, PDGFD, C1R, RASGRP1, GSDMB, DOCK10, FAXDC2, TOX3, HSPG2, SLC14A2, TRPA1, NUDT19, TTC34, CCNI2, ACSM3, SOWAHB, MEIOC, FBXO27, FAT4, FAM131B, KEL, DSCAML1, PLEKHD1, RARB, DDR1, PTGR1, TMPRSS2, TTC6, LGALS3BP, ZNF682, FAXC, NAV3, ADGRE2, CLU, ZNF529, MMP28, ZNF260, CASP8, PAPPA2, EPCAM, CCDC9B, GSTO2, ELAVL4, PLD1, SCUBE1, ENTREP2, MKRN3, FTCDNL1, POU2AF1, ZNF45, LGR5, MFAP2, ARHGEF28, PLBD1, CAMK4, SEMA3A, RHOBTB3, DDX60, ZNF608, DRAM1, LHFPL1, TRIM54, ACVRL1, ENTPD1, PDE10A, KCNH1, CLCN5, C2orf72, PCP4L1, MB21D2, CYP2C18, RINL, FMN2, CHSY3, PRUNE2, HS3ST5, GPR39, MYH15, NLRP1, SP5, NTM, MPP7, ST14, TWIST1, KRT15, ZCCHC2, STAT5A, ATG10, OTOGL, BTN3A3, NIBAN1, NKAIN2, DCLK3, SLC9A7, NCMAP, SH2D3A, ELMO1, SORBS1, TPD52L1, CARD6, HHAT, LONRF3, RPH3AL, RAI2, CCM2L, HACD4, NREP, ESYT3, CPNE7, DNAH2, FOXB1, ARMCX2, ZNF66, HLA-DPA1, SEMA3D, PPP1R36, CLCNKB, HK3, AGBL2, NR2E3, TRNP1, SLC30A3, ANKRD31, ARHGEF5, DGLUCY, SLC40A1, KCNK6, ZNF354C, SMIM3, CTTNBP2, DUSP6, TNFRSF10B, ZNF558, SLC25A48, ISG20, GATA6, CD274, TMEM100, VDR, LOC105379199, RASSF6, ZNF671, PLEKHA6, SLC60A1, JCAD, SYNM, ANXA9, CAMK2B, SCGB2B2, PPP2R2B, CSTL1, ZNF329, CDO1, FOXA1, SRRM5, CXCL16, PRICKLE2, GPR19, GUCY1A2, SLCO3A1, GPRIN3, LGI2, SUSD3, KCNB2, TRIM58, CAPN14, GSAP, ULBP1, DDX60L, ZNF790, WIF1, ZNF860, CFAP53, PLEKHG2, NFAM1, SYT16, EFEMP1, ST8SIA2, CACNB1, PARD3B, MYD88, EGF, GLYATL1, AHR, CNTN1, PPP1R9A, AARD, CA8, ABCA4, MCF2L2, PLK2, GALNT5, SPTB, SYNPO, TRPC4, MAPK13, PLCL1, FEZF2, SLC22A3, H6PD, ZFP82, STAC, LPP, NR3C1, NECAB1, PRSS23, LURAP1L, BMP3, PLXDC1, HSPA2, ZNF230, ZNF20, LRP2, CARF, SAMD4A, ZNF385B, WNT3, PLEKHG1, ZNF549, SAT1, CLIC5, ZNF300, KCNQ4, PACSIN1, ARHGEF37, GRB14, PTPRR, CLSTN2, S1PR1, PDE4D, CHST9, ZNF567, NCKAP1L, ARHGAP33, THPO, FAIM2, ABLIM1, DMKN, CDH20, NR5A2, STRC, EPM2AIP1, ZNF93, NCOA7, APCDD1, EDA2R, EPHA8, CFAP300, IFNLR1, PCK1, AGBL1, VGLL3, PAK5, TMEM74, DUSP5, FLRT2, VLDLR, FSTL4, KBTBD11, SNX22, VWA2, CRABP1, TSPAN8, ADM, KCNK10, GLYATL2, DOK6, DTNA, ANKS1B, MTCL1, CCDC169-SOHLH2, PADI2, UPP2, ATP8B4, TLX1, SLC4A4, SYNPO2, TMEM200C, LMNTD1, REC8, MBP, SIDT1, EDARADD, ANKRD24, CPQ, NEURL1, QRFPR, KIAA2012, LGALS3, TACR1, ADGRG2, GLIS1, L3MBTL4, RASSF5, CHRNB4, ZNF528, GNAL, ZNF880, CHRD, MCTP1, ZIK1, SPTLC3, PAX9, PAQR5, OTOF, MAN1C1, TP53INP2, RIMS2, STING1, ERAP2, CLMP, ADAMTS19, MAML2, MFSD6, SUSD4, ASXL3, HPSE2, PDPN, TTC39A, NPPC, WDR86, STUM, ABCB4, BHLHA15, ESRP2, MYH7B, PDE2A, BSPRY, FAAH, ZNF181, BASP1, BMF, WWC3, IGSF10, PATJ, ZNF160, FCGBP, HPGD, MARVELD3, KHDC1, SLC27A6, ZNF850, NFATC4, RFTN1, PDK4, C3orf80, ALOX5, TRABD2B, LAMA4, NFIB, ZNF595, SLC25A21, KCTD8, ZNF883, TSHR, POU2F3, ADGRG6, VCAN, ATOH8, ADAMTS1, EFHB, CSMD2, SHROOM4, ACE, GRB7, CREG2, MANSC4, BARHL2, ZNF254, DMRT3, ECHDC3, SKAP1, PIGV, ZNF225, NABP1, RPS27L, CD24, ERBB3, PAPLN, DTX4, GRIA3, SEMA6B, TTLL6, BTBD16, FXYD5, GALC, DPYD, H2AJ, RGS6, TSLP, MAT1A, ECHDC2, TRANK1, CEBPA, KCNK1, ZNF573, CR2, CDK6, NTRK3, RASGRF2, IL18RAP, MELTF, PLXNC1, ZNF233, FOSL1, RAB38, CABP1, PTPRZ1, ABCB1, BIRC3, FAM163A, FREM1, MOXD1, UACA, KPNA7, PKP2, RDH16, GLDN, DHRS2, CAPN13, RUNX2, TUBB8, GOLT1A, PHLPP1, SV2B, SHC4, CDC42BPG, ZBTB20, GPR101, SRGAP3, ABLIM3, GPA33, CA2, TRIM10, KITLG, GPR173, TP53INP1, COL8A1, LDLRAD4, KCNJ2, CAPN8, ATP2C2, BCHE, INSC, TES, PHACTR1, LTBP2, PROX1, IGSF5, KCNH2, SOX5, FGF5, NOS1, TNC, ADAMTS18, PAQR9, CRIP3, HMGCS1, TDRP, BEST1, EPDR1, SCN1A, RBM24, GRID2, SCD5, MALT1, OLFM2, FAM111B, LOC102724652, USH1G, ZNF235, BCAR3, ZKSCAN7, LRFN3, OVOL2, FAM111A, SPINT1, IP6K3, LRRC75A, FES, STAC3, PROM2, THNSL2, IQCN, ZNF43, EBF2, VWF, SLC8A1, TMEM63C, ZNF25, BATF3, SLC16A14, KLKB1, NRG3, ZAR1, TNFAIP8, PTPRB, COL19A1, FAS, NEDD4L, ZNF302, PDE1A, SCARA5, GK, PTPRK, LIMCH1, TMEM163, SLFN5, ACBD4, RASL10B, AP1S2, RNF128, IL15, GJB2, OSTN, JAG1, COL25A1, ZNF226, FGL1, DEGS2, ATP6V1C2, RNLS, FGFBP1, COL4A6, ME3, ZNF730, ZNF565, GHR, ZNF583, CRYL1, ANXA3, FGF13, VAV1, RND1, PALMD, PRSS16, VAMP8, EXD1, LGR6, FIGNL2, CIMIP5, CACNA1G, PRR36, RETREG1, DPY19L2, LRFN1, PCED1B, PSG4, LRRK1, TFAP2E, SEMA3E, NPC1L1, ERVMER34-1, KIF19, NEDD9, SACK1B, PLEKHG4B, GRAMD2B, MGMT, SVOPL, RNF180, GNG4, KAZN, CALCRL, ACP3, ZNF256, CCN2, FA2H, ETV1, EFNA5, NFATC2, CGREF1, PLB1, ADCY7, PHLDA3, DNAH17, C1QTNF1, KIAA1217, COL21A1, VWA5B2, KIAA0319, UNC5C, MEF2C, FBN3, EPHA10, TGFB3, HTR1D, CD163L1, TRABD2A, H4C12, INPP4B, ZNF570, THBS1, LRP1B, ITGA6, CCT6B, TBC1D5, WNT4, ANPEP, ZNF569, DCHS2, NRG2, KCNMB3, NR3C2, NIPAL4, ZNF578, ELL2, BTG4, STEAP2, FBXO44, ACAA2, RSPO2, CDH1, CNNM1, MYO10, SLC48A1, BTG2, VSTM2B, CD36, FAM13C, GRHL1, ADAM21, HMCN1, SELENBP1, STK31, SLC16A6, CDK15, ZNF527, ENPP1, FOXN4, ZDHHC19, SLCO4C1, ZNF718, LHFPL4, C1QL4, SP110, FUT1, OR13A1, KIRREL3, CAST, ALOXE3, FRMPD1, CCDC68, GPM6A, RIOX1, CARMIL3, KCNIP4, HAMP, SNCA, ZNF875, GEM, ZNF711, FBXL14, GRIK3, LRFN2, WIPF3, RBP5, CAV2, BLNK, SMTNL2, ALDH1A2, HDAC9, AHNAK2, PARM1, CDKN1A, FBXO17, ZNF383, C2CD4A, HHIP, PLD5, RNF122, CASP10, SLC44A3, P2RX7, HLA-DPB1, GSTT2B, ZNF726, ZNF829, SLFN11, STK32A, LBH, LHFPL3, CLDN3, ANGPT1, HOXD1, RGS3, RASAL1, SLC35F4, SNAP25, DNAH5, PIK3R5, CYS1, HLA-DQB1, NCKAP5, GMPR, MAST4, HTR7, ZNF461, ZNF566, ZNF404, ST6GALNAC5, SBSN, BIK, PRRT3, CDA, GABBR1, PCDH15, ADORA1, PRKCH, PDGFRL, CCDC3, VAT1L, SLC44A5, SLC19A3, TP53TG5, TM6SF1, STYK1, CTSZ, KCNH3, MBLAC1, RNF175, FRMD5, GARRE1, FAAH2, PARP12, ARTN, B3GALT5, TBC1D1, FILIP1, JUP, FGF9, LRRC8D, FGD4, LRP3, ARHGAP28, TMEM178A, SPAG6, H2AC8, CATSPERG, CYP2S1, TBX4, ZFP28, TFPI, IGF2BP2, C1orf87, RYR1, PPP1R1A, SYT9, IL20RA, ACADL, CPA6, CTNNBIP1, CYGB, GADL1, STMND1, LDB3, AGRN, PRDM13, ARMC3, LOXHD1, DNAI3, XKRX, SOX30, RAPGEF3, ARSJ, TRPM3, ROR2, MAML3, RERE, GALNT14, TRIB1, EPHA7, NRP2, LSAMP, CCN5, SELENON, CCN3, ICA1, HEATR4, AFF2, RERG, NAALAD2, GCNT2, TFCP2L1, HRH1, MLH1, EHHADH, OPCML, SP140, PRKG1, MAP6, SLC24A2, LCP1, CCDC192, PKIB, NTF3, CADPS, HS6ST3, PATL2, SLC24A3, SNAI1, BMP2, KLHL3, P4HTM, PPEF1, SH3GL2, PIEZO2, ENPP2, TNS2, SORCS1, MARCHF10, ZFP30, MLPH, ZMAT3, GRM3, ZNF540, ZNF667, PDZRN4, RGS7BP, DRC5, ARAP2, BNC1, PPL, RGS9, TMCC3, NPAS3, SYBU, SFRP4, DPP4, RNF152, CGNL1, ACOT1, PSMD5, SEMA5B, CRYBG1, NAV2, THSD4, POU6F2, SIL1, STARD4, RUFY4, HID1, SLC2A3, AQP4, TMEM200B, MGST1, GLRX, CRYBG2, KATNAL2, BCL11B, HMCN2, SCN4B, EPHA5, GRIP1, SCNN1A, VEPH1, KLHDC9, ZNF420, TICAM1, PSME1, AQP6, SRCIN1, CXXC4, FEZF1, GJB7, TTC9, ADAM12, MASP2, TMEM132E, LNX1, TSPYL2, CBR3, INSYN2B, NTN4, ANKK1, NTMT2, PLAAT3, IGFBPL1, DNER, DOC2B, MET, KRT18, TMEM132B, FRMPD2, MAOA, SPMAP2L, ETS1, MUC19, SCN3A, PLEKHN1, RASSF9, ZNF607, ACTA2, PCP4, GATA3, PAPPA, GALNT6, DLGAP2, APBA1, UNC80, NLRC5, OSMR, CA4, KCND1, DNAJC15, ZNF347, ACSBG1, ISM2, C1orf226, TNFRSF11A, ATF5, IRF2BPL, MDFIC, OSBPL10, PDE8B, BTBD19, SLC26A4, IFI44L, PGF, ADRA1B, CFAP299, PAMR1, MEX3C, TLE6, BRINP2, GRIK5, CD44, CATSPERB, IKZF2, SLFN12, POU2AF3, FAT3, AKAP6, ANOS1, ZNF792, PTPRD, DPYSL3, SNTB1, CD8A, PRELID2, COL4A5, ITGA2, TXLNB, PLAC1, MANSC1, IRF5, C12orf57, LYPD1, MCC, IFI6, MEGF11, LINGO1, COL4A3, C19orf18, LHX8, IRF4, RAD21L1, CGA, DMRT1, TLR3, KLHL15, SLC30A10, OR2J3, RPGRIP1, SVIL, ZFP14
